Gene lists read by software from the paper's tables and supplementary files (Rummagene). Names were converted to human gene symbols, whatever the organism studied; row order is not kept.

Genes (67): A1BG, AHSG, AMBP, APOA1, APOA2, APOA4, APOC1, APOC2, APOC3, APOC4, APOD, APOE, APOF, APOH, APOL1, APOM, AZGP1, C1QA, C1QB, C1QC, C1R, C1S, C4BPA, C4BPB, CD5L, CFB, CNDP1, COMP, CPN2, CRP, DCD, ENO1, ERVMER34-1, FCN3, FERMT3, GP1BA, HABP2, HBB, HRG, ITIH1, ITIH2, ITIH3, ITIH4, JCHAIN, KNG1, LBP, LCAT, LUM, MASP1, MRS2, PIP, PON1, PON3, PROC, PROS1, PROZ, PZP, SELENOP, SERPINA1, SERPINA10, SERPINA3, SERPINF2, SLC25A6, SPP2, THBS4, THRB, XPNPEP1
Column: oc9b01222_si_002.xlsx-2_EndoTag_centrifugation-Unnamed_8
Caption: oc9b01222_si_002.xlsx

Genes (31): A1BG, AHSG, APOA1, APOA2, APOA4, APOC1, APOC2, APOC3, APOD, APOE, APOH, C1QC, C4BPA, CFB, DCD, DSG1, ENO1, ERVMER34-1, HBB, HRG, ITIH1, ITIH2, ITIH4, MRS2, PRDX2, SAA4, SAV1, SCN2A, SERPINA1, SERPINA3, XPNPEP1
Column: oc9b01222_si_002.xlsx-6_AmBisome_photoaffinty_fmol-Unnamed_8
Caption: oc9b01222_si_002.xlsx

Genes (49): A1BG, AHSG, AMBP, APOA1, APOA2, APOA4, APOC1, APOC2, APOC3, APOC4, APOD, APOE, APOH, APOL1, APOM, AZGP1, C1QB, C1QC, C1R, C1S, C4BPA, CD5L, CFB, CPN2, ENO1, ERVMER34-1, HBB, HBD, HRG, ITIH1, ITIH2, ITIH4, JCHAIN, KLKB1, KNG1, LUM, MRS2, ORM1, PON1, PROS1, SAA4, SCN2A, SERPINA1, SERPINA3, SERPINF1, SERPINF2, SLC25A6, THRB, XPNPEP1
Column: oc9b01222_si_002.xlsx-11_Whole_serum_ppm-Unnamed_8
Caption: oc9b01222_si_002.xlsx

Paper: PMC7181318
